Paper: PMC7351576
Source: Rummagene, which extracts columns of genes from supplementary tables. Genes are given as human symbols even where the study used another organism, and not in the table's order.

Column: 978-3-030-51156-2_Chapter_63.nxml--Unnamed_0
Caption: Evaluations of the decision maker 3 is given in Table **6**  Decision maker 3 evaluationsVLLHMVH
Genes (10): C3, OCA2, C2, C12orf57, SUPT20H, C9, C6, C5, C7, C4A
